Paper: PMC10323882
Gene lists read by software from the paper's tables and supplementary files (Rummagene). Names were converted to human gene symbols, whatever the organism studied; row order is not kept.

Column: MOL2-17-1302-s001.pdf-5-Target_gene
Caption: RT‐PCR was performed as previously described [34], with the primers sequences indicated in Table **S1**  Fig. S1. Codon usage optimization of ERα coding sequence by synonymous mutations. Fig. S2. Regulatory elements, promoter/enhancer and secondary mRNA structure predictions from ERα WT and ERα SYN opt coding sequences. Fig. S3. GFP‐ERα mRNA and protein expression in control, GFP‐ERα WT and GFP‐ERα SYN‐op MCF7 subclones. Table S1. List of primers used to detect target genes by RT‐qPCR  Click here for additional data file
Genes (7): AREG CXCL12 EGR3 GREB1 PGR TBP TFF1
